Paper: PMC7005661
Gene lists read by software from the paper's tables and supplementary files (Rummagene). Names were converted to human gene symbols, whatever the organism studied; row order is not kept.

Column: MGG3-8-e1070-s001.docx-3-Gene
Caption: history and pedigree evaluations and clinical risk was assessed according to formal criteria (Table **S1**)  Click here for additional data file
Genes (16): DKK1, ACO2, DIAPH3, L3HYPDH, LAMA5, FRMPD1, CHRDL2, AXIN2, GSE1, RAB11FIP2, TTC36, CACFD1, PCK2, TESMIN, KBTBD4, CMKLR1
